Paper: PMC3744811
Source: Rummagene, which extracts columns of genes from supplementary tables. Genes are given as human symbols even where the study used another organism, and not in the table's order.

Column: fpls-04-00281.nxml--Transporter
Caption: Table **1**  Expression and transport properties of ZRT/IRT-like protein (ZIP) transportersIRT1IRT2IRT3ZIP1ZIP2ZIP3ZIP4ZIP5ZIP6ZIP7ZIP8ZIP9ZIP10ZIP11ZIP12
Genes (9): SLC39A9, SLC39A11, SLC39A5, SLC39A8, SLC39A1, SLC39A10, SLC39A7, SLC39A6, SLC39A12
